Paper: PMC8981815
Source: Rummagene, which extracts columns of genes from supplementary tables. Genes are given as human symbols even where the study used another organism, and not in the table's order.

Column: 13071_2022_5240_MOESM1_ESM.doc-0-Unnamed_0
Caption: Approximately **1**  Additional file 1: Table S1. Primers for the investigated genes. The primer sequences in the table are used to detect the relative expression levels of the target genes in peripheral blood mononuclear cells (PBMCs) stimulated by PBS, pET-32a, and rBsCPI-1 by qRT-PCR
Genes (28): BCL2 CCL2 CISH CXCL10 GAPDH IL10 IL1B IRAK2 NLRP1 NLRP12 NLRP2 NLRP3 NLRP4 NLRP5 NLRP6 NOD1 NOD2 SIGIRR TLR1 TLR2 TLR3 TLR4 TLR5 TLR6 TLR7 TLR8 TLR9 TNFAIP3
